Paper: PMC7481268
Gene lists read by software from the paper's tables and supplementary files (Rummagene). Names were converted to human gene symbols, whatever the organism studied; row order is not kept.

Column: tacg-13-159.nxml--Gene
Caption: or generalized loss of subcutaneous fat.22 Extremely rare genetic lipodystrophy syndromes are listed in **Table 1**  Extremely Rare Genetic Lipodystrophy SyndromesZMPSTE24POLD1FBN1BANF1KCNJ6SPRTN
Genes (6): BANF1, FBN1, KCNJ6, POLD1, SPRTN, ZMPSTE24
